Source: Rummagene, which extracts columns of genes from supplementary tables. Genes are given as human symbols even where the study used another organism, and not in the table's order.

Genes (32): EGFR, AKT2, PIM1, CHEK2, ACVR1, LIMK1, STK10, SYK, LCK, RPS6KA1, MAP3K7, CSNK2A1, STK24, DMPK, VRK1, INSR, SRC, CAMK2G, CDK6, MAPK14, FGFR1, CHEK1, CLK3, CSNK1G1, RAF1, MAPK3, KIT, CAMK4, MAP2K1, PRKCA, IGF1R, MAPK10
Column: 1471-2164-15-S9-S8.nxml--Sequence_group
Caption: obtained from Toronto Research Chemicals (Figure 5). Based on six Homopharma groups of the PIM**1**  List of 32 tested protein kinases for in vitro enzymatic profilingAGCCAMKCK1CMGCSTETKTKL

Paper: PMC4290623
